Source: Rummagene, which extracts columns of genes from supplementary tables. Genes are given as human symbols even where the study used another organism, and not in the table's order.

Genes (2053): AARSD1, AATF, ABHD14B, ABL1, ABRAXAS1, ABT1, ACD, ACHE, ACKR3, ACSF2, ACTC1, ACTR5, ACTR8, ACVRL1, ADCYAP1, ADCYAP1R1, ADIPOQ, ADRA1D, ADRA2A, AEN, AGO1, AGO2, AGO3, AGO4, AICDA, AIFM1, ALKBH1, ALKBH2, ALKBH3, ALKBH7, ALKBH8, ALYREF, ANAPC1, ANAPC10, ANAPC11, ANAPC13, ANAPC15, ANAPC16, ANAPC2, ANAPC4, ANAPC5, ANAPC7, ANG, ANGEL1, ANGEL2, ANGPT1, ANGPT2, ANGPT4, ANGPTL1, ANGPTL2, ANGPTL3, ANGPTL4, ANGPTL5, ANGPTL6, ANGPTL7, ANKMY1, ANKRD1, ANKRD10, ANKRD11, ANKRD12, ANKRD13A, ANKRD13B, ANKRD13C, ANKRD13D, ANKRD16, ANKRD17, ANKRD18A, ANKRD18B, ANKRD49, ANXA1, ANXA10, ANXA11, ANXA13, ANXA3, AP5S1, AP5Z1, APAF1, APBB1, APBB1IP, APC, APC2, APCDD1, APCDD1L, APCS, APEX1, APEX2, APLF, APOBEC1, APOBEC2, APOBEC3A, APOBEC3A_B, APOBEC3C, APOBEC3D, APOBEC3F, APOBEC3G, APOBEC3H, APOLD1, APOM, APTX, AREG, ARID3A, ARID3B, ARID3C, ARPP21, ARRB2, ASCC1, ASCC2, ASCC3, ASF1A, ASH2L, ASTE1, ASZ1, ATAD5, ATF1, ATF2, ATF7IP, ATF7IP2, ATG13, ATM, ATMIN, ATP23, ATP5IF1, ATR, ATRAID, ATRIP, ATRN, ATRNL1, ATRX, ATXN3, ATXN3L, AXIN2, AZGP1, BABAM1, BABAM2, BACC1, BACH1, BAD, BAG6, BAK1, BANF1, BANF2, BARD1, BATF, BATF2, BATF3, BAX, BAZ1A, BAZ1B, BAZ2A, BBC3, BCCIP, BCL11B, BCL2, BCL2A1, BCL2L1, BCL2L10, BCL2L11, BCL2L12, BCL2L13, BCL2L14, BCL2L15, BCL2L2, BCL2L2-PABPN1, BCL3, BCL6, BCL6B, BCLAF1, BICDL1, BICDL2, BID, BIRC5, BIVM-ERCC5, BLM, BLMH, BLTP3A, BLTP3B, BMP4, BMP5, BMP6, BMPR2, BOK, BOLA2, BOLA2B, BOP1, BRAT1, BRCA1, BRCA2, BRCC3, BRD4, BRIP1, BRIX1, BRSK1, BTAF1, BTG2, C1QTNF1, C1QTNF2, C1QTNF3, C1QTNF4, C1QTNF5, C1QTNF6, C1QTNF7, C1QTNF8, C1QTNF9, C1QTNF9B, C3AR1, CACYBP, CALR, CALR3, CAMTA1, CAMTA2, CARMIL2, CASKIN1, CASKIN2, CASP14, CASP2, CASP3, CASP9, CASZ1, CAVIN3, CBS, CBX8, CCAR2, CCDC13, CCDC134, CCDC136, CCDC137, CCDC138, CCDC34, CCDC42, CCDC6, CCDC60, CCDC61, CCDC62, CCDC63, CCDC66, CCDC68, CCDC69, CCDC7, CCDC70, CCDC71, CCDC71L, CCDC73, CCDC74A, CCDC74B, CCDC77, CCDC78, CCDC88A, CCL2, CCL20, CCL21, CCL22, CCL23, CCL24, CCL25, CCL26, CCL27, CCL28, CCN2, CCNA2, CCNB1IP1, CCND1, CCNE1, CCNE2, CCNH, CCNK, CCNO, CD28, CD40, CD40LG, CD44, CD74, CDAN1, CDC14B, CDC25A, CDC25C, CDC34, CDC42, CDC42BPA, CDC42BPB, CDC42BPG, CDC42EP1, CDC42EP2, CDC42EP3, CDC42EP4, CDC42EP5, CDC42SE1, CDC42SE2, CDC45, CDC5L, CDC6, CDC7, CDC73, CDCA5, CDCP2, CDIP1, CDK1, CDK10, CDK11A, CDK11B, CDK12, CDK13, CDK14, CDK15, CDK16, CDK17, CDK18, CDK19, CDK2, CDK20, CDK2AP1, CDK2AP2, CDK5RAP3, CDK7, CDK9, CDKN1A, CDKN1B, CDKN2A, CDKN2AIP, CDKN2D, CDT1, CEBPG, CECR2, CENPF, CENPS-CORT, CEP104, CEP164, CEP63, CERS1, CETN2, CFAP73, CGNL1, CHAF1A, CHAF1B, CHCHD2, CHCHD5, CHCHD6, CHD1L, CHD2, CHD5, CHEK1, CHEK2, CHIC1, CHRAC1, CHRNA4, CHTF18, CHTF8, CIB1, CIDEA, CIDEB, CINP, CIZ1, CLCF1, CLOCK, CLP1, CLSPN, CLU, CLUH, CLUL1, CNOT1, CNOT10, CNOT11, CNOT12, CNOT2, CNOT6, CNOT6L, CNOT7, CNOT8, CNTD1, COP1, CPSF1, CPSF2, CPSF3, CRADD, CRIP1, CRIPTO, CRLF1, CRLF2, CRLF3, CRY1, CRY2, CSF2, CSF2RA, CSF2RB, CSNK1D, CSNK1E, CST3, CSTF1, CSTF2, CSTF2T, CSTF3, CTC1, CTCF, CTCFL, CTDP1, CTLA4, CTNNB1, CUL4A, CUL4B, CXCL12, CXCL8, CYCS, DAB2IP, DACH1, DBF4, DBF4B, DBR1, DCAF1, DCLRE1A, DCLRE1B, DCLRE1C, DCP1B, DCP2, DCPH1, DDB1, DDB2, DDIAS, DDIT3, DDIT4, DDIT4L, DDTL, DDX1, DDX10, DDX11, DDX17, DDX18, DDX19A, DDX19B, DDX39A, DDX39B, DDX5, DDX50, DDX51, DDX52, DDX53, DDX54, DDX55, DDX56, DDX59, DEK, DEUP1, DFFA, DFFB, DGCR8, DGKZ, DHFR, DHX36, DICER1, DIS3, DIS3L, DIS3L2, DISP3, DKC1, DMAP1, DMC1, DNA2, DNAAF5, DNAJA1, DNAJA3, DNAJC2, DNAJC21, DNAJC22, DNAJC24, DNAJC25, DNAJC25-GNG10, DNAJC27, DNAJC28, DNASE1, DNASE1L1, DNASE1L2, DNASE1L3, DNASE2, DNASE2B, DNMT1, DNMT3A, DNMT3B, DNMT3L, DNTT, DNTTIP1, DNTTIP2, DPPA3, DRC2, DRC7, DROSHA, DSCC1, DTD1, DTL, DTX3L, DUSP1, DUSP10, DUSP11, DUSP12, DUSP14, DUSP15, DUSP16, DUSP18, DUSP19, DUSP28, DUSP3, DUSP7, DUT, DXO, DYRK1A, DYRK2, E2F1, E2F7, E2F8, E4F1, EDIL3, EEF1E1, EEPD1, EGF, EGFL6, EGFL7, EGFL8, EGFLAM, EGFR, EGLN3, EHMT1, EHMT2, EID3, ELAC1, ELAC2, ELL3, EME1, EME2, EMSY, ENDOD1, ENDOG, ENDOU, ENDOV, ENPP1, ENPP2, ENPP3, ENPP7, EP300, EPC2, EPHA2, EPHB1, EPHB2, EPHB3, EPHB4, EPHB6, EPO, EPOR, ERCC1, ERCC2, ERCC3, ERCC4, ERCC5, ERCC6, ERCC6L, ERCC6L2, ERCC8, EREG, ERI1, ERI2, ERI3, ERN1, ERN2, ESCO1, ESCO2, EXD1, EXD2, EXD3, EXO1, EXO5, EXOG, EXOSC1, EXOSC10, EXOSC2, EXOSC3, EXOSC4, EXOSC5, EXOSC6, EXOSC7, EXOSC8, EXOSC9, EYA1, EYA2, EYA3, EYA4, EZH2, FAAP100, FAAP20, FAAP24, FAM111A, FAN1, FANCA, FANCB, FANCC, FANCD2, FANCD2OS, FANCE, FANCF, FANCG, FANCI, FANCL, FANCM, FBH1, FBXO31, FBXO4, FBXO40, FBXO41, FBXO42, FBXO43, FBXO44, FBXO45, FBXO46, FBXO47, FBXO48, FBXO6, FBXW7, FEM1B, FEN1, FGF10, FGFR4, FHIT, FIGN, FIGNL1, FIGNL2, FKBP6, FMN2, FNIP2, FOS, FOSB, FOSL1, FOSL2, FOXL2, FOXM1, FOXN3, FOXO1, FOXO3, FOXO4, FOXP1, FOXP3, FRRS1, FRRS1L, FSHR, FTO, FYRD1, FZR1, G3BP1, GABRE, GADD45A, GATAD2A, GATAD2B, GATM, GDF1, GDF2, GDPGP1, GEN1, GGN, GGNBP2, GIGYF2, GIN1, GINS1, GINS2, GINS3, GINS4, GJA1, GJA10, GLI1, GLI2, GLRX2, GMCL1, GML, GMNC, GMNN, GNAS, GNL1, GPER1, GPHB5, GRB2, GREM1, GRHL2, GSK3A, GSK3B, GSTK1, GTF2H1, GTF2H2, GTF2H2C, GTF2H2C_2, GTF2H3, GTF2H4, GTF2H5, GTPBP4, GTSE1, GYS1, GZMA, H1-0, H1-7, H1-8, H2AC1, H2AC25, H2AX, H2BC1, H3-3A, H3-4, H3C1, H3C14, H3C15, H4C1, HARBI1, HAUS3, HAUS7, HBEGF, HCRT, HCRTR1, HCRTR2, HEATR1, HEATR3, HEATR4, HEATR5A, HEATR5B, HEATR6, HELB, HELLS, HELQ, HEMK1, HFM1, HGF, HGFAC, HIBADH, HIC1, HINFP, HIPK1, HIPK2, HIRIP3, HLTF, HMGA1, HMGA2, HMGB1, HMGB2, HMGB3, HMGN1, HMOX1, HORMAD1, HRAS, HSCB, HSPA1A, HSPA1B, HSPA5, HSPD1, HTRA2, HUS1, HUS1B, HUWE1, ID3, IER3, IER3IP1, IFI16, IFNG, IFNGR1, IFNGR2, IFT38, IGF1, IGF1R, IGFBP4, IGHMBP2, IKBKB, IKBKE, IKBKG, IL10, IL10RA, IL10RB, IL2, IL20, IL20RA, IL20RB, IL21, IL21R, IL22, IL22RA1, IL22RA2, IL23A, IL23R, IL24, IL25, IL26, IL27, IL27RA, IL2RA, IL2RB, IL2RG, IL3, IL31, IL31RA, IL32, IL33, IL34, IL36A, IL36B, IL36G, IL36RN, IL37, IL3RA, IL4, IL4I1, IL4R, IL6, IL6R, IL6ST, IL7R, IMMP2L, IMPG1, IMPG2, INF2, ING2, ING4, ING5, INIP, INO80, INO80B, INO80C, INO80D, INO80E, INPP5K, INS, INS-IGF2, INSC, INSIG1, INSIG2, INSL3, INSL4, INSL5, INSL6, INSM1, INSM2, INSR, INSRR, INTS11, INTS3, INTS7, IRF3, IRF7, ISG15, ISG20, ISG20L2, ITGA1, ITPR1, ITPR2, ITPR3, ITPRIP, ITPRIPL1, ITPRIPL2, ITSN1, ITSN2, JADE1, JADE2, JADE3, JAML, JMY, JUN, JUNB, JUND, KARS1, KASH5, KAT5, KAT7, KCNK2, KCTD13, KDM1A, KDM1B, KDM2A, KGD4, KIDINS220, KIF22, KIN, KITLG, KIZ, KLF4, KLHDC3, KMT2A, KMT2E, KMT5A, KPNA1, KPNA2, KPNB1, KRABD2, KREMEN1, LAMTOR1, LAMTOR2, LAMTOR3, LAMTOR4, LAMTOR5, LDLRAD1, LEF1, LIG1, LIG3, LIG4, LIN9, LINS1, LMTK2, LONP1, LRIF1, LRWD1, LYN, LYNX1, MACROD1, MACROD2, MAD2L2, MAEL, MAP1S, MAP2K6, MAP3K20, MAPK1, MAPK10, MAPK11, MAPK12, MAPK13, MAPK14, MAPK15, MAPK1IP1L, MAPK3, MAPKAPK2, MARF1, MAS1, MAS1L, MASTL, MATR3, MBD1, MBD3, MBD3L1, MBD3L2, MBD3L3, MBD3L4, MBD3L5, MBD4, MC1R, MCIDAS, MCL1, MCM10, MCM2, MCM3, MCM3AP, MCM4, MCM5, MCM6, MCM7, MCM8, MCM9, MCMBP, MCMDC2, MCRS1, MCTS1, MDC1, MDM2, MDM4, MEGF10, MEGF11, MEGF6, MEGF8, MEGF9, MEIOB, MEN1, METTL25B, MFRP, MGME1, MGMT, MICA, MICAL1, MICAL2, MICAL3, MICALL1, MICALL2, MIER3, MIF, MIF4GD, MIPEP, MIS18A, MKI67, MLH1, MLH3, MMS19, MMS22L, MNAT1, MND1, MNDA, MOAP1, MORC1, MORC2, MORC3, MORC4, MORF4L1, MORF4L2, MOV10, MOV10L1, MPG, MPHOSPH8, MRE11, MRPL44, MRPS11, MRPS21, MRPS26, MRPS30, MRPS31, MRPS33, MRPS34, MRPS35, MRPS9, MSH2, MSH3, MSH4, MSH5, MSH6, MSX1, MTA1, MTA2, MTHFS, MTOR, MTRR, MUC1, MUC12, MUC13, MUC15, MUC16, MUC17, MUC19, MUS81, MUTYH, MYBBP1A, MYC, MYCBP, MYCBP2, MYCBPAP, MYCL, MYCN, MYCT1, MYO18A, MYO6, N4BP2, N4BP2L1, N4BP2L2, NABP1, NABP2, NACC2, NAP1L1, NASP, NBN, NCBP1, NCBP2, NCOA6, NDFIP1, NDRG1, NDUFA13, NDUFAF2, NEIL1, NEIL2, NEIL3, NEK1, NEK10, NEK11, NEK4, NEK6, NEXMIF, NF2, NFATC2, NFATC2IP, NFATC4, NFIA, NFIB, NFIC, NFIL3, NFIX, NFKBID, NFRKB, NHEJ1, NIFK, NIPBL, NKX3-1, NME1, NME1-NME2, NME2, NMNAT1, NOCT, NOL8, NOL9, NONO, NOP14, NOX4, NPAS2, NPLOC4, NPM1, NPM2, NPPC, NRGN, NSD2, NSD3, NSMCE1, NSMCE2, NSMCE3, NSMCE4A, NT5E, NT5M, NTHL1, NUAK1, NUDT1, NUDT10, NUDT11, NUDT12, NUDT13, NUDT14, NUDT15, NUDT16, NUDT16L1, NUDT17, NUDT18, NUDT19, NUGGC, NUP98, NUPR1, NUPR2, NYAP1, NYNRIN, OAS1, OAS3, OBI1, OGA, OGG1, OLIG1, OLIG3, ORC1, ORC2, ORC3, ORC4, ORC5, ORC6, OSGIN1, OTOP1, OTUB1, PAK3, PALB2, PAN2, PAN3, PAPOLB, PAPOLG, PARG, PARM1, PARN, PARP1, PARP10, PARP11, PARP12, PARP14, PARP15, PARP16, PARP2, PARP3, PARP4, PARP9, PARPBP, PAXIP1, PAXX, PCBP4, PCF11, PCLAF, PCNA, PDE12, PDGFA, PDGFB, PDGFC, PDGFRA, PDGFRB, PDS5A, PEA15, PEDS1, PEDS1-UBE2V1, PELO, PGAP1, PGAP2, PGBD3, PHB1, PHB2, PHF1, PHF10, PHF11, PHF12, PHF13, PHF14, PHF19, PHLDA3, PIAS4, PICK1, PID1, PIDD1, PIF1, PIK3CA, PIK3R1, PINX1, PIWIL2, PIWIL3, PIWIL4, PLA2G1B, PLA2R1, PLAAT1, PLAAT2, PLAAT5, PLD6, PLK1, PLK3, PLK5, PMAIP1, PML, PMS1, PMS2, PNKP, PNPT1, PNRC2, POLA1, POLA2, POLB, POLD1, POLD2, POLD3, POLD4, POLE, POLE2, POLE3, POLE4, POLG, POLG2, POLH, POLI, POLK, POLL, POLM, POLN, POLQ, POLR2A, POLR2B, POLR2C, POLR2D, POLR2E, POLR2F, POLR2G, POLR2H, POLR2I, POLR2J2, POLR2J3, POLR2K, POLR2L, POP1, POP4, POP5, POP7, POT1, PPARG, PPARGC1A, PPARGC1B, PPIA, PPIL2, PPIL3, PPIL4, PPIL6, PPP1R15A, PPP1R8, PPP2CA, PPP2R1A, PPP2R5C, PPP4C, PPP4R2, PPP5C, PPT2, PRDM1, PRDM10, PRDM11, PRDM12, PRDM13, PRDM14, PRDM15, PRDM16, PRDM9, PRIM1, PRIM2, PRIMPOL, PRKAR1B, PRKCD, PRKCG, PRKD2, PRKDC, PRMT5, PRMT6, PRMT7, PRPF19, PRPF31, PRPSAP1, PRPSAP2, PRRT1, PRSS53, PSEN1, PSMA1, PSMA2, PSMA3, PSMA4, PSMA5, PSMA6, PSMA7, PSMA8, PSMB1, PSMB10, PSMB11, PSMB2, PSMB3, PSMB4, PSMB5, PSMB6, PSMB7, PSMB8, PSMB9, PSMC1, PSMC2, PSMC3, PSMC3IP, PSMC4, PSMC5, PSMC6, PSMD1, PSMD10, PSMD11, PSMD12, PSMD13, PSMD14, PSMD2, PSMD3, PSMD4, PSMD5, PSMD6, PSMD7, PSMD8, PSMD9, PSME1, PSME2, PSME3, PSME4, PSMF1, PSMG1, PTGES3, PTGES3L, PTGES3L-AARSD1, PTK2, PTK2B, PTMS, PTPN1, PTPN11, PTPN12, PTPN13, PTPN14, PTPN18, PTPRA, PTPRB, PTPRC, PTPRCAP, PTPRD, PTPRE, PTPRF, PTPRG, PTPRH, PTPRJ, PTPRK, PTPRM, PTPRN, PTPRN2, PTPRO, PTPRQ, PTPRR, PTPRS, PTPRT, PTPRU, PTPRZ1, PTTG1, PTTG1IP, PURA, PWWP3B, PXDNL, PYCARD, RAD1, RAD17, RAD18, RAD21, RAD21L1, RAD23A, RAD23B, RAD50, RAD51, RAD51AP1, RAD51AP2, RAD51B, RAD51C, RAD51D, RAD52, RAD54B, RAD54L, RAD54L2, RAD9A, RAD9B, RAG1, RAG2, RAN, RANBP1, RANBP10, RANBP17, RANBP2, RANBP3, RANBP3L, RANBP6, RANBP9, RANGAP1, RANGRF, RASSF1, RBBP4, RBBP5, RBBP7, RBBP8, RBBP8NL, RBM14, RBM14-RBM4, RBM38, RBM4, RBMS1, RBPJ, RBPJL, RBPMS2, RBX1, RCHY1, RCL1, RDM1, REC114, REC8, RECQL, RECQL4, RECQL5, REPIN1, REV1, REV3L, REXO1, REXO2, REXO4, RFC1, RFC2, RFC3, RFC4, RFC5, RFWD3, RGCC, RGN, RHNO1, RIBC1, RIDA, RIF1, RIGI, RINT1, RLF, RMI1, RMI2, RMND1, RNASE1, RNASE10, RNASE11, RNASE12, RNASE13, RNASE2, RNASE3, RNASE4, RNASE6, RNASE7, RNASE8, RNASE9, RNASEH1, RNASEH2A, RNASEH2B, RNASEK, RNASEL, RNASET2, RNF168, RNF169, RNF2, RNF20, RNF207, RNF208, RNF212, RNF213, RNF214, RNF215, RNF216, RNF217, RNF220, RNF222, RNF223, RNF224, RNF24, RNF25, RNF26, RNF8, RNH1, RO60, RPA1, RPA2, RPA3, RPA4, RPAIN, RPL22, RPP14, RPP21, RPP25, RPP25L, RPP30, RPP38, RPP40, RPS21, RPS27A, RPS27L, RPS3, RPS3A, RPS6KA6, RPSA, RRM1, RRM2, RRM2B, RRS1, RTEL1, RUVBL1, RUVBL2, S100A11, SAPCD1, SAPCD2, SCAND3, SENP2, SERPINF2, SESN1, SESN2, SET, SETBP1, SETD1A, SETD1B, SETD2, SETD3, SETD4, SETD5, SETD6, SETD7, SETD9, SETDB1, SETDB2, SETMAR, SETX, SFN, SFPQ, SFR1, SFRP2, SGK1, SH2B1, SHC1, SHE, SHISA5, SHPRH, SIN3A, SIRT1, SIRT4, SIRT6, SKIL, SLBP, SLC12A9, SLC25A33, SLC30A9, SLC50A1, SLC5A6, SLX1A, SLX1B, SLX4, SLX4IP, SMARCA1, SMARCA5, SMARCAD1, SMARCAL1, SMARCB1, SMC1A, SMC3, SMC5, SMC6, SMG1, SMG6, SMUG1, SMYD2, SNAI1, SNAI2, SNAPC1, SNAPC2, SNAPC3, SNAPC4, SNAPC5, SND1, SNRPA1, SNW1, SOX4, SOX7, SP100, SPARCL1, SPATA18, SPATA22, SPDYA, SPI1, SPIDR, SPO11, SPRED1, SPRED2, SPRTN, SRGN, SRPK1, SRRM1, SRRM2, SSBP1, SSRP1, ST20-MTHFS, STAG2, STAT6, STK10, STK11, STK11IP, STK16, STK17A, STK17B, STK24, STK25, STMND1, STN1, STOML2, STOX1, STRA8, STUB1, STXBP4, SUCNR1, SUMO1, SUPT16H, SUPT5H, SUPT6H, SUPV3L1, SUSD6, SUV39H1, SWAP70, SWI5, SWSAP1, SYAP1, SYCE3, SYCP1, SYCP3, SYF2, TAF1, TAF10, TAF11, TAF12, TAF13, TAF15, TAF1A, TAF1B, TAF1C, TAF1D, TAF1L, TAF9, TAF9B, TANGO2, TANGO6, TAOK1, TAOK2, TAOK3, TATDN1, TATDN2, TATDN3, TBX21, TCEA1, TCF3, TCF7, TCF7L1, TCF7L2, TDG, TDP1, TDP2, TDRD1, TDRD10, TDRD12, TDRD15, TDRD5, TDRD9, TDRKH, TECPR2, TEFM, TENT4A, TENT4B, TEP1, TERB1, TERF1, TERF2, TERF2IP, TERT, TET1, TET2, TET3, TEX11, TEX12, TEX15, TFAM, TFAP4, TFDP3, TFPT, TGFB1, TGFB1I1, TGFB3, THAP9, THOC1, THOC5, TICRR, TIGAR, TIMELESS, TIMMDC1, TINF2, TIPE1, TIPE2, TIPE3, TIPIN, TIPRL, TK1, TK2, TLK1, TLK2, TMBIM6, TMEM109, TMEM161A, TMEM161B, TNF, TNFAIP1, TNFAIP2, TNFAIP3, TNFAIP6, TNFAIP8, TNFAIP8L2-SCNM1, TNFRSF10A, TNFRSF10B, TNFRSF10C, TNFRSF10D, TNFRSF11A, TNFRSF11B, TNFRSF12A, TNFRSF13B, TNFRSF13C, TNFRSF14, TNFRSF17, TNFRSF18, TNFRSF19, TNFRSF1A, TNFRSF1B, TNFRSF21, TNFRSF25, TNFRSF4, TNFRSF6B, TNFRSF8, TNFRSF9, TNFSF10, TNFSF11, TNFSF12, TNFSF12-TNFSF13, TNFSF13, TNFSF13B, TNFSF14, TNFSF15, TNFSF18, TNFSF4, TNFSF8, TNFSF9, TNKS, TNKS2, TNP1, TOE1, TOM1L1, TONSL, TOP1, TOP1MT, TOP2A, TOP2B, TOP3A, TOP3B, TOPBP1, TOPORS, TP53, TP53AIP1, TP53BP1, TP53BP2, TP53I11, TP53I13, TP53I3, TP53INP1, TP53INP2, TP53RK, TP53TG3C, TP53TG5, TP63, TP73, TPR, TPRA1, TPRG1, TPRG1L, TPRKB, TPRN, TPRX1, TPT1, TRANK1, TRDMT1, TREX1, TREX2, TRIAP1, TRIM25, TRIM28, TRIM32, TRIM39-RPP21, TRIP12, TRIP13, TRPA1, TRRAP, TSEN15, TSEN2, TSEN34, TSEN54, TSN, TSNARE1, TSNAX, TSNAXIP1, TSPAN2, TSPAN3, TSPAN31, TSPAN32, TSPAN33, TSPYL2, TSSK6, TTC5, TTF1, TUBA1A, TUBA1B, TUBA1C, TUBB, TUBB1, TUBB2A, TUBB2B, TUBB3, TUBB4A, TUBB4B, TUBB6, TUBB8, TULP3, TUT1, TWIST1, TYMP, TYSND1, UBA1, UBA52, UBA7, UBB, UBC, UBE2A, UBE2B, UBE2D3, UBE2E2, UBE2L6, UBE2N, UBE2NL, UBE2T, UBE2U, UBE2V1, UBE2V2, UBE2W, UBR5, UBXN8, UCHL5, UCN, UCN2, UCN3, UFD1, UHRF1, UHRF2, UIMC1, UNG, UPF1, UPK3BL1, USB1, USP1, USP10, USP11, USP12, USP13, USP14, USP15, USP16, USP18, USP19, USP28, USP3, USP30, USP31, USP32, USP33, USP34, USP35, USP36, USP37, USP38, USP39, USP43, USP47, USP7, UTP20, UTP4, UVRAG, UVSSA, VANGL1, VANGL2, VAPB, VAV3, VCP, VCPIP1, VCPKMT, VEGFA, VEGFB, VEGFC, VKORC1, VKORC1L1, VPS29, VPS50, VRTN, WAC, WAPL, WDR33, WDR48, WHR1, WIZ, WNT1, WNT10A, WNT10B, WNT11, WNT16, WRAP53, WRN, WRNIP1, XAB2, XIAP, XPA, XPC, XRCC1, XRCC2, XRCC3, XRCC4, XRCC5, XRCC6, XRN1, XRN2, XTBD1, YAP1, YJU2B, YLPM1, YY1, YY1AP1, ZBTB32, ZBTB4, ZBTB40, ZBTB41, ZBTB42, ZBTB43, ZBTB44, ZBTB45, ZBTB46, ZBTB47, ZBTB48, ZBTB49, ZC3H12A, ZC3H12B, ZC3H12C, ZC3H12D, ZFP57, ZFPL1, ZFYVE26, ZMAT3, ZNF2, ZNF20, ZNF200, ZNF202, ZNF205, ZNF207, ZNF208, ZNF211, ZNF212, ZNF213, ZNF214, ZNF215, ZNF217, ZNF219, ZNF22, ZNF221, ZNF222, ZNF223, ZNF224, ZNF225, ZNF226, ZNF227, ZNF229, ZNF23, ZNF230, ZNF232, ZNF233, ZNF234, ZNF235, ZNF236, ZNF239, ZNF24, ZNF248, ZNF25, ZNF250, ZNF251, ZNF253, ZNF254, ZNF256, ZNF257, ZNF26, ZNF260, ZNF263, ZNF264, ZNF266, ZNF267, ZNF268, ZNF273, ZNF274, ZNF275, ZNF276, ZNF277, ZNF28, ZNF280A, ZNF280B, ZNF280C, ZNF280D, ZNF281, ZNF282, ZNF283, ZNF284, ZNF285, ZNF286A, ZNF287, ZNF292, ZNF296, ZNF385A, ZNF625, ZNF830, ZNF91, ZNF93, ZPR1, ZRANB1, ZRANB2, ZRANB3, ZSWIM7
Column: 41467_2020_15845_MOESM1_ESM.xlsx-HR_vs_SSTR_Screen_Comparison-Unnamed_0
Caption: with a GFP sequence template that converts BFP to GFP upon successful HR8 (Fig. **1a**)  Supplementary Dataset 1

Paper: PMC7193628 (part 4 of 4)
